Source: Rummagene, which extracts columns of genes from supplementary tables. Genes are given as human symbols even where the study used another organism, and not in the table's order.

Genes (10): RGCC, HLA-C, SNCG, JUND, NKAIN4, IGFBP7, HLA-A, PRSS35, METRN, CHCHD10
Column: biology-14-01690.nxml-Table_3-Astrocytes

Genes (10): CD69, HLA-A, LTC4S, CEBPB, APOE, FOSB, BRI3, SRGAP2B, ARHGAP24, CEBPD
Column: biology-14-01690.nxml-Table_3-Oligodendrocyte

Genes (8): IER2, STMN4, TMPRSS5, MCF2L, JUNB, NICOL1, KIAA0930, EGR1
Column: biology-14-01690.nxml-Table_3-Unnamed_4

Paper: PMC12730583
